Paper: PMC11350154
Source: Rummagene, which extracts columns of genes from supplementary tables. Genes are given as human symbols even where the study used another organism, and not in the table's order.

Column: 41598_2024_71054_MOESM1_ESM.docx-0-Gene
Genes (7): CD274, FOXP3, GAPDH, IDO1, IL10, IL17A, TNFAIP6
